Paper: PMC10983959
Source: Rummagene, which extracts columns of genes from supplementary tables. Genes are given as human symbols even where the study used another organism, and not in the table's order.

Column: media-1.xlsx-Table_S1-sgRNAs-Table_S1_Sequences_and_other_genomics_information_for_iSTOP_sgRNAs; media-1.xlsx-Table_S4-oligos_and_primers-Table_S4_Oligos_and_primers_used_for_sgRNA_cloning_sequencing_confirmation_and_qPCR_assays
Genes (23): AKAP11 ANKRD11 ARID1B ASH1L CACNA1G CHD8 CUL1 DLL1 GABRA1 GRIA3 GRIN2A HCN4 HERC1 KDM6B KMT2C RB1CC1 SCN2A SETD1A SHANK3 SMARCC2 SP4 TRIO XPO7

Column: media-1.xlsx-Table_S1-sgRNAs-Unnamed_12
Genes (9): ARID1B CACNA1G CHD8 DLL1 GABRA1 KMT2C SCN2A SHANK3 SMARCC2

Column: media-1.xlsx-Table_S3_MiNND_LoF_lines-Unnamed_3
Genes (22): AKAP11 ANKRD11 ARID1B ASH1L CACNA1G CHD8 CUL1 DLL1 GABRA1 GRIA3 GRIN2A HCN4 HERC1 KMT2C RB1CC1 SCN2A SETD1A SHANK3 SMARCC2 SP4 TRIO XPO7
